Paper: PMC12269308 (part 2 of 2)
Source: Rummagene, which extracts columns of genes from supplementary tables. Genes are given as human symbols even where the study used another organism, and not in the table's order.

Column: 13148_2025_1921_MOESM2_ESM.xlsx-Table_S5-GeneID
Genes (661): AADAT, ABAT, ABCG2, ABLIM1, ABR, ACOXL, ACP3, ACP5, ACP6, ACSM1, ACSM3, ACSS1, ACTL8, ADAM19, ADAMTS10, ADCY9, ADGRG6, ADGRL3, ADRA1B, ADTRP, AEBP1, AFAP1, AFP, AHR, AKAP12, AKAP13, ALB, ALDH1A1, ALDH1L1, ALOX5, AMIGO2, AMOTL2, ANGPTL6, ANK2, ANKAR, ANKEF1, ANKRD1, ANKRD18A, ANKRD6, ANKRD62, ANO4, APBB1, APBB2, APOL1, AR, ARAP2, ARHGAP22, ARHGAP31, ARHGAP8, ARHGDIB, ARHGDIG, ARHGEF9, ARL11, ARL9, ARMC3, ARMCX4, ART4, ASB14, ASIC1, ASRGL1, ASS1, AVEN, B4GALNT3, BAIAP2L1, BCL2, BCL2L11, BICDL1, BLACAT1, BMF, BMP7, BOLA1, BSPRY, C1QTNF3, C1orf115, C6orf141, C9orf72, CA8, CAB39L, CABLES1, CALD1, CAMK1D, CAMK2D, CAMKV, CAPN11, CARD10, CARMIL1, CARMIL2, CCDC149, CCDC150, CCDC30, CCIN, CCL3, CCL4L2, CCND2, CD24, CD302, CD33, CD48, CD80, CDH17, CDH19, CDH8, CDYL2, CECR2, CELF2, CEP41, CES3, CFAP73, CHAC1, CHST15, CHST3, CILK1, CKAP4, CKMT1B, CLCA1, CLCA2, CLCN1, CLCN4, CLEC2L, CLEC4D, CLEC6A, CLIP4, CLPSL2, CLVS2, CMPK2, CMTM7, CNN3, CNTLN, CNTNAP4, COBL, COL23A1, COL9A2, CORIN, CPNE4, CPVL, CRACD, CRIM1, CRISPLD2, CRMP1, CRYBG1, CSF2RA, CSF2RB, CSF3R, CT83, CTAG2, CTNNA2, CTSE, CTSH, CTSO, CTSS, CTSV, CTTNBP2, CXXC4, CYP1A1, DCAF4L1, DCAF5, DDC, DENND2D, DIAPH2, DIPK1A, DISP1, DLX3, DLX4, DNAH5, DNAJC15, DOCK2, DPYSL5, DTHD1, DTNA, DYNC1I1, DYSF, EBLN1, EDA2R, EFCAB8, ELSPBP1, EMP1, EMX1, ENAH, ENPEP, ENPP6, EPB41L2, EPB41L3, EPSTI1, EQTN, ERVMER34-1, EVC, EVC2, EVI2A, EXO5, F3, F8A1, F8A3, FAAH2, FAM110B, FAM174B, FAM181B, FAM20C, FAM78B, FAM90A1, FAM9C, FBLN2, FBXO16, FBXO36, FBXO6, FBXW12, FGD1, FGD4, FGF13, FGFR1, FIGNL2, FMN1, FOXC1, FOXO1, FRMD4A, FRMD4B, FST, FUT8, FZD3, FZD6, GAB4, GABRA2, GABRG2, GASK1B, GATA6, GDF3, GEM, GFRA3, GGT5, GJA5, GJB7, GLDC, GLRB, GOLM1, GPR157, GPR174, GPR27, GPRC5A, GRAMD2A, GREB1, GRHL3, GRIA1, GRID2, GSAP, GSDMC, GSTA2, GSTA4, GYG2, GYPA, GYPB, GYPE, H2BC9, HACD1, HBB, HBD, HDAC9, HDHD3, HEPACAM2, HERC5, HESX1, HEY2, HFE, HHAT, HIVEP3, HLA-A, HMGN5, HMX2, HOMER2, HOOK1, HOXA1, HOXA10, HOXA11, HOXB13, HOXC10, HOXC11, HOXC12, HOXC13, HOXD13, HOXD3, HOXD4, HPDL, HRK, HVCN1, IFIT1, IFIT2, IFIT5, IFNLR1, IGF1, IGFBP3, IKZF2, IKZF3, IL10RA, IL17RD, IL24, IL6R, IMPG1, INA, INHBA, IQSEC3, IRAG2, IRS1, IRX4, ISM1, ITGAM, ITGB2, ITK, ITPR3, JPH1, JPH3, KBTBD11, KCNG3, KCNH1, KCNJ6, KCNQ4, KDF1, KDR, KIF1A, KIRREL3, KLF14, KLF15, KLF8, KLHDC7A, KLHDC8A, KLHL30, KLHL31, KLK6, KLRC1, KLRC3, KLRC4, LAMA3, LARP6, LCT, LEF1, LEFTY2, LEPR, LFNG, LGALS3BP, LGALS9, LGMN, LHX1, LINGO3, LIPA, LMNTD1, LOC124906869, LONRF3, LPCAT2, LRIG3, LRP4, LRRC1, LRRC49, LRRK1, LRRTM1, LST1, LTB, LYZ, MACROD2, MAF, MAGEA1, MAGEA4, MAGEE1, MAJIN, MALT1, MAPT, MARVELD3, MATCAP2, MBNL3, MCTP2, MCTS1, MEIOC, MEST, MEX3B, MID1, MILR1, MINAR1, MLLT3, MLPH, MMP1, MMP10, MMP2, MOB3B, MORC4, MS4A4A, MTARC1, MTARC2, MTX3, MUC4, MYLK, MYOZ1, NAV2, NCF4, NCR1, NDN, NEK6, NFASC, NHLH1, NHLRC1, NINL, NKD2, NKX2-2, NLGN4X, NLRP7, NOX5, NPAS2, NPEPL1, NPNT, NPTX1, NPTXR, NPW, NRCAM, NRXN3, NSUN7, NTN1, NWD2, NXN, NYNRIN, ONECUT2, OR1E1, OR3A3, OXTR, P2RX5, P2RY2, PADI4, PAK1, PARP8, PAWR, PBX1, PCED1B, PCOLCE2, PDE1B, PDE9A, PDGFC, PEAK3, PHACTR3, PHEX, PHF21B, PITX1, PITX2, PKHD1, PLAAT1, PLCL2, PLEKHA7, PLEKHG3, PLG, PLGRKT, PLK2, PLOD2, PMAIP1, PNMA5, PNMA6E, PODXL, POF1B, POLN, POPDC3, POU4F3, POU6F2, PPP1R3C, PRKCE, PRKCZ, PROCR, PROX1, PRPS1, PRR9, PRSS23, PRSS8, PRTG, PRXL2A, PSMB8, PTGR1, PTPN3, PTPRG, PTPRK, PVALEF, PYGO1, RAB17, RAB27A, RAB7B, RADX, RANBP17, RAPH1, RASGRF1, RASGRP4, RASSF2, RASSF8, RBBP9, RBM44, RBMS1, RCAN3, RCSD1, RETREG1, RGPD5, RGPD8, RGS16, RGS6, RHOU, RHOXF1, RIMS4, RIN3, RNASE6, RNF125, RNF17, RNF183, RNF208, RNF43, RRAGD, RSAD2, RSPH1, RUNX2, RUNX3, RYR2, RYR3, S100A10, SACK1A, SAMD12, SAMD3, SAMD9L, SCAMP5, SDR42E1, SEMA3D, SEPTIN10, SERPINB2, SERPINE2, SETBP1, SETD7, SGMS2, SGPP2, SH3BP4, SH3D19, SH3RF1, SH3RF3, SHE, SIPA1L2, SIX1, SLAMF1, SLAMF6, SLC13A5, SLC18A2, SLC30A2, SLC37A1, SLC4A8, SLC6A13, SLC6A14, SLC6A19, SLC7A2, SLC7A5, SLFN11, SLFN12L, SMAD1, SMAD7, SMAD9, SMARCA1, SMARCD3, SMO, SMPDL3B, SNRPN, SOWAHC, SOX1, SOX13, SOX21, SOX30, SOX6, SP9, SPATA22, SPSB1, SPTAN1, SPTBN1, SSTR3, ST3GAL6, ST6GALNAC5, ST8SIA5, STAG3, STAP1, STXBP6, SYCE1, SYCP2, SYTL2, TAS2R60, TBC1D16, TBX1, TBX2, TDO2, TDRD5, TECTA, TENT5D, TF, TFAP2B, TGFBR2, THAP10, THBS1, THRB, TINCR, TMC3, TMC5, TMCO4, TMEM100, TMEM144, TMEM14A, TMEM176A, TMEM176B, TMEM200A, TMPRSS13, TMPRSS3, TNFRSF19, TNFRSF8, TNFSF10, TNFSF15, TRABD2A, TRDN, TRIB2, TRIM26, TRIM71, TRIML2, TRIO, TRPV1, TRPV3, TRPV4, TRPV6, TSC22D3, TSPAN15, TSPAN6, TSPYL5, TUB, TUBA3C, TXK, UACA, UBASH3A, UBASH3B, UBTD2, USP13, UTS2, VAV1, VIL1, WDFY4, WDR72, WIPF3, WNK2, WNT10A, WNT10B, YBX2, ZBTB8A, ZC3HAV1L, ZDBF2, ZFP28, ZFP42, ZHX2, ZIC1, ZIC4, ZNF214, ZNF334, ZNF382, ZNF415, ZNF470, ZNF470-DT, ZNF471, ZNF516, ZNF521, ZNF667, ZNF71, ZNF827, ZNF853, ZSCAN16, ZSCAN23, ZXDA

Column: 13148_2025_1921_MOESM2_ESM.xlsx-Table_S6-GENEID
Genes (632): A1BG, ABCA12, ABCA13, ABCA5, ABCA7, ABCA8, ABCB4, ABCC6, ABCD2, ABCG4, ABI3BP, ACACB, ACHE, ACKR1, ACSL4, ACTA2, ACTN3, ACVR1, ACVR1C, ADAM22, ADAMTS13, ADAMTS14, ADAMTS20, ADAMTS3, ADAMTS6, ADAMTS9, ADAMTSL2, ADCY6, ADCYAP1, ADGRA1, ADGRA2, ADGRB1, ADGRB2, ADGRB3, ADGRF3, ADGRG7, ADIPOQ, ADM, ADM5, ADORA2B, ADRA1D, ADRB2, AJUBA, AKAP5, ANK3, ANO1, APLP1, AQP1, ARG1, ARG2, ARRDC3, ASPH, ATP2A1, ATP8A2, AVPR2, AXL, AZU1, BAD, BAIAP3, BANK1, BDKRB1, BEST1, BNIP3, C1R, C1S, C2CD2L, CA3, CACNG8, CADM4, CADPS2, CALB1, CALB2, CALCRL, CAMK2A, CAMK2G, CAPS2, CARD16, CARD9, CASK, CASP1, CASP4, CASP7, CAV1, CCDC88B, CCL2, CCL5, CCR7, CCR8, CCRL2, CD1D, CD36, CD40, CD55, CD96, CDH11, CDH12, CDH15, CDH18, CDH24, CDH7, CDHR1, CDHR3, CDHR4, CEBPE, CELA2A, CELSR3, CETN1, CGREF1, CHP2, CHRM4, CHRNA2, CIB2, CILP, CLC, CLCN2, CLDN10, CLDN11, CLDN14, CLDN16, CLDN7, CLDN9, CLGN, CLIC3, CLSTN2, CMKLR1, CNIH2, CNIH3, CNR1, CNTN5, COL11A1, COL1A1, COL1A2, COL20A1, COL24A1, COL25A1, COL3A1, COL4A2, COL4A5, COL4A6, COL6A1, COL6A2, COL6A3, COL7A1, COMP, CPE, CPLANE2, CRB1, CRTAC1, CSF2, CSPG5, CTHRC1, CXCL2, CXCR3, CYP19A1, CYP4F2, DAB2, DCHS2, DDN, DEFB124, DGKB, DGKG, DHX58, DLK1, DLK2, DNASE1L2, DRD2, DSC3, DSG1, DSG3, DUOX1, DUOX2, ECM1, EDIL3, EDNRB, EEF2K, EEPD1, EFCAB10, EFCAB12, EFCC1, EFEMP1, EFEMP2, EFNA5, EFNB2, EGF, EGFLAM, EGFR, EHD2, EHD3, ELFN1, EMID1, ENAM, ENPP3, ENTPD2, ESAM, ESR1, EVPL, EXOC3L1, EYS, F10, F2R, F2RL2, FAIM2, FASLG, FAT1, FAT3, FAT4, FBN2, FCGBP, FCGR2B, FER, FFAR1, FGF23, FGFBP3, FGL1, FGR, FKBP10, FLRT1, FOS, FOSL1, FOSL2, FOXD1, FPR1, FPR2, FPR3, FREM1, FSTL4, FZD1, FZD4, GABBR1, GABRB1, GABRG1, GABRG3, GABRQ, GALR3, GATA5, GBP1, GBP2, GBP3, GBP4, GBP5, GBP6, GBP7, GCK, GHRL, GJA1, GLP1R, GLRA3, GNAT1, GNAZ, GPC1, GPC6, GPD2, GPR146, GPR153, GPR161, GPR162, GPR176, GPR183, GPR3, GPR37, GPR37L1, GPR4, GPR55, GPR78, GPRC6A, GRID1, GRIK1, GRIN2C, GRIN3B, GRK5, GRM1, GRM4, GRM7, GRPR, GUCA1B, GUCY2D, GUCY2F, H2BC21, H2BC6, H2BC7, HAMP, HIF1A, HILPDA, HLA-E, HNF4A, HPCAL1, HPCAL4, HPGD, HPGDS, HPSE, HPSE2, HRC, HRH1, HTR1D, HTR4, HTRA1, IGFALS, IGSF11, IGSF9, IGSF9B, IL11, IL1A, IL1B, IL1RAP, IL1RAPL1, IL1RN, IL23A, IL23R, IL36B, IL36G, IL7, IL7R, IRAK2, ITGA3, ITGA8, ITGB1BP2, ITGB3, ITGB4, ITIH4, ITIH5, JAG1, KAZALD1, KCNC2, KCND2, KCNJ2, KCNJ8, KCNMA1, KCTD12, KISS1, KLF7, L1CAM, LAMA4, LAMA5, LAMB3, LCN2, LDOC1, LGALS1, LIF, LILRA2, LILRB1, LIN7B, LINGO1, LPAR5, LPL, LRFN5, LRIG1, LRRC32, LRRC3B, LRRC4B, LRRK2, LRRN2, LRRTM4, LTBP1, LTBP2, LTBP4, LTF, LYST, MAFA, MAG, MAN1C1, MATN1, MC1R, MCHR1, MDGA1, MDK, MEGF6, MICU3, MMP14, MMP16, MMP19, MMP23B, MMP24, MMRN1, MMRN2, MPC2, MRGPRE, MSR1, MYL7, MYOF, MYRIP, NAALADL2, NCALD, NCOR2, NECAB1, NECTIN1, NEO1, NEXN, NFKBIA, NIBAN2, NID1, NIN, NKD1, NKG7, NLGN2, NLRC5, NLRP6, NMUR1, NNAT, NOTCH1, NOTCH2, NOTCH4, NPFFR2, NRP1, NRP2, NRXN2, NTSR1, NUCB1, OAS3, OIT3, OLFML2B, OPTN, OR2A4, OR2AT4, OR2T10, OR2T12, OR51B4, OR51I1, OR52A1, OR52A5, OR52D1, OR8D1, OR8G1, OR8G5, OSBPL6, OTOF, P2RX1, P2RY1, P4HTM, PABPN1, PALM3, PAM, PCDH1, PCDH10, PCDH17, PCDH7, PCDH9, PCDHGA1, PCDHGA12, PCDHGA2, PCDHGA3, PCDHGA4, PCDHGA5, PCDHGA6, PCDHGA7, PCDHGA8, PCDHGA9, PCDHGB2, PCDHGB5, PCDHGB6, PCK1, PCOLCE, PCSK1, PCSK9, PDE2A, PDE4B, PDE4D, PDGFRB, PDGFRL, PECAM1, PELI1, PFKFB2, PFN2, PGR, PHOSPHO1, PI4K2A, PIK3CB, PITPNM1, PKD1L2, PKD2, PKDREJ, PKHD1L1, PLA2G2C, PLA2G3, PLA2G4A, PLA2G4C, PLA2G6, PLAAT3, PLCB3, PLPPR4, PLSCR2, PLSCR3, PLSCR4, PLXNB2, PLXNB3, PNOC, PODNL1, PON1, PORCN, POSTN, PPARD, PPEF1, PPFIA3, PPP3CA, PRF1, PRKCA, PRKD1, PROCA1, PROKR1, PRRG1, PRRT2, PRSS2, PTGER1, PTGES, PTGIR, PTGS2, PTHLH, PTPN22, PTPRM, PTPRN, PTPRO, PTPRS, PTX3, PYGL, RAB3A, RAMP1, RARRES2, RASEF, RASGRP2, RASGRP3, RCN3, RELN, REN, RFX6, RGS2, RNASE1, ROBO2, RPH3A, RPH3AL, RPS6KA3, RTBDN, S100A14, S100A16, S100A2, S100A3, S100A6, S100P, S1PR5, SASH1, SCARF1, SCGN, SCIN, SCN2A, SCN7A, SDC3, SELENOM, SELENOT, SEMA7A, SERPINB1, SERPINB9, SERPINH1, SHANK1, SHC4, SHISA7, SIGIRR, SLC11A1, SLC16A10, SLC16A7, SLC1A2, SLC22A11, SLC44A4, SLC6A6, SLCO2B1, SLIT2, SLIT3, SLITRK1, SLITRK5, SMOC1, SMOC2, SMPD3, SNCG, SNPH, SOD3, SPN, SPON2, SRC, SRGN, SRPX, SRPX2, SSC5D, STAB1, STX1B, STXBP1, SUCNR1, SV2A, SVEP1, SYN3, SYNE1, SYT11, SYT13, TAS1R3, TAS2R31, TCIRG1, TENT5A, TFPI2, TGFBI, TGM2, THBS3, TIMP1, TIMP3, TIMP4, TINAGL1, TLR10, TLR4, TLR5, TMEM108, TMEM132A, TNFAIP3, TNFRSF11A, TNXB, TPM4, TRHR, TRIM6, TRO, TRPM2, TRPM4, TSLP, TTYH2, TTYH3, TUBB4A, UCN2, UNC13A, UPK1B, VCAN, VEGFA, VN1R1, VTN, VWA1, WNT11, WNT2, WNT7A, YJEFN3, ZP1

Column: 13148_2025_1921_MOESM2_ESM.xlsx-Table_S7-Unnamed_2
Genes (656): AAR2, AARS1, AARSD1, AATF, ADAR, ADAT2, AFG2A, AFG2B, AGO1, AGO3, AGO4, AHR, AIRIM, AKAP17A, ALYREF, ANKRD1, ANKZF1, API5, AQR, AR, ARMC7, ARRB1, ASCL2, ATF4, ATF6, BACH2, BATF2, BATF3, BBS4, BCAS2, BCL2, BCL2L11, BEX1, BMAL1, BMAL2, BMP7, BMPR2, BRIX1, BUD13, BUD23, BUD31, BYSL, C1D, C1QBP, C9orf78, CAPRIN2, CARS1, CARS2, CBFB, CCDC39, CCDC40, CCND1, CCND2, CDC5L, CDK5RAP1, CDKAL1, CEBPA, CEBPG, CECR2, CELF2, CHD5, CITED2, CLNS1A, CLOCK, CLP1, COBL, CRIPT, CRNKL1, CSNK1G1, CTAG2, CTNNBL1, CTSH, CUL3, CUL4A, CUL4B, CWC27, CWF19L1, CWF19L2, CXXC4, DCAF13, DDX1, DDX10, DDX11, DDX18, DDX20, DDX21, DDX23, DDX28, DDX31, DDX41, DDX42, DDX46, DDX47, DDX49, DDX5, DDX51, DDX52, DDX54, DDX56, DENR, DHX15, DHX37, DHX8, DHX9, DIMT1, DIS3, DIS3L, DISP1, DKC1, DMBX1, DNAAF11, DNAAF4, DNAH5, DNAJC17, DNTTIP2, DROSHA, DTWD1, DUS1L, DUS2, DUS4L, EARS2, EBNA1BP2, EFCAB7, EFL1, EGR2, EIF1AX, EIF2D, EIF2S2, EIF2S3, EIF2S3B, EIF3A, EIF3B, EIF3C, EIF3CL, EIF3F, EIF3G, EIF3H, EIF3I, EIF3J, EIF3M, EIF5B, ELAC1, ELAC2, ELP3, ELP4, EMG1, EMX1, EPRS1, ERBB4, ERCC2, ERCC6, ESF1, ESS2, ETF1, EVC, EVC2, EXOSC1, EXOSC10, EXOSC2, EXOSC3, EXOSC5, EXOSC8, EXOSC9, EXT1, FARSB, FASTKD2, FBL, FGFR1, FMN1, FOXA2, FOXC1, FST, FTO, FTSJ3, FZD3, FZD6, GAR1, GARS1, GATA6, GATB, GATC, GCFC2, GDF3, GEMIN5, GEMIN6, GFI1, GGT1, GGT5, GNL2, GRHL3, GRK3, GRSF1, GRWD1, GTF2A2, GTF2B, GTF2H1, GTF2H2, GTF2H4, GTF3A, GTF3C2, GTF3C3, GTF3C4, GTF3C5, GTF3C6, GTPBP10, GTPBP4, HARS1, HARS2, HDAC9, HEATR1, HEATR3, HESX1, HEY2, HHAT, HNRNPA1L3, HNRNPA2B1, HNRNPC, HNRNPH1, HNRNPM, HNRNPR, HNRNPU, HOXA1, HOXA10, HOXA11, HOXA5, HOXB13, HOXB4, HOXC10, HOXC11, HOXC13, HOXC4, HOXC6, HOXC9, HOXD13, HOXD3, HOXD4, HOXD8, HS3ST3A1, HSP90AB1, HTATSF1, IARS1, IARS2, IFT38, IK, IKZF3, IMP3, IMP4, IRX4, ISY1, ITGAM, JDP2, KARS1, KCTD21, KDR, KHDC4, KIF3A, KIF7, KLF4, KRR1, KTI12, LARS1, LAS1L, LCMT2, LEF1, LEFTY2, LFNG, LGR4, LHX1, LIN9, LMO4, LRP4, LRRC47, LSM5, LTO1, LTV1, LUC7L, LUC7L3, LYAR, MACROH2A1, MACROH2A2, MAF, MAFK, MAGEA1, MAGEA2, MAGEA4, MAGOH, MAGOHB, MAK16, MAPT, MARS1, MARS2, MCAT, MCTS1, MCTS2, MDN1, MED11, MED12, MED7, MEF2A, MESP1, METTL1, METTL15, METTL16, METTL2B, METTL6, MFAP1, MFNG, MICAL2, MID1, MLLT3, MPHOSPH10, MPHOSPH6, MRM3, MRPL58, MRPS7, MRTO4, MTERF3, MTERF4, MTF2, MTFMT, MTHFD1L, MTOR, MTREX, MYBBP1A, MYC, NAF1, NARS1, NARS2, NAT10, NCBP1, NFATC1, NFATC4, NGDN, NGRN, NHP2, NIFK, NIP7, NKX2-2, NLE1, NOB1, NOC2L, NOC4L, NOL10, NOL11, NOL6, NOL8, NOL9, NOLC1, NOP10, NOP14, NOP16, NOP2, NOP56, NOP58, NOPCHAP1, NPAS2, NPM1, NPM3, NPNT, NR2F2, NR4A1, NR6A1, NSA2, NSUN2, NSUN4, NT5C3A, NTN1, NUCLEOLIN, NUFIP1, NVL, OSGEPL1, PA2G4, PABPC1, PAK1, PARS2, PAX6, PBX1, PDCD11, PDCD7, PELP1, PES1, PIH1D2, PIK3CD, PIN4, PITX1, PITX2, PKHD1, PLD6, PLRG1, PLXNA2, PNO1, PODXL, POLR1B, POLR1D, POLR1E, POLR1G, POLR2F, POP1, POP4, POP7, PPIE, PPIH, PPIL1, PPIL3, PPP1R8, PPP2R3A, PRKDC, PRMT7, PROX1, PRPF18, PRPF19, PRPF3, PRPF31, PRPF38A, PRPF38B, PRPF39, PRPF4, PSTK, PTBP2, PTCD1, PTCH2, PTRH2, PUS3, PUS7, PUSL1, PWP1, QTGAL, QTMAN, QTRT2, RAN, RBBP4, RBFA, RBIS, RBM17, RBM28, RBM34, RBM41, RBM44, RBM48, RBM5, RBM8A, RBMX2, RCC1L, REXO4, REXO5, RFX5, RFXAP, RHOB, RIOK1, RIOK2, RIOX2, RLIM, RNPC3, RPF1, RPL11, RPL26L1, RPL27, RPL35, RPL5, RPL7A, RPL7L1, RPLP0, RPP25, RPP38, RPS11, RPS12, RPS13, RPS14, RPS17, RPS25, RPS27A, RPS27L, RPS4X, RPS7, RPS8, RPUSD1, RPUSD2, RPUSD4, RRP1, RRP15, RRP1B, RRP36, RRP7A, RRP9, RRS1, RSL24D1, RUNX2, RUNX3, RYR2, S100A10, SARS1, SART3, SBDS, SCNM1, SDAD1, SEMA3C, SEPSECS, SETX, SF1, SF3A3, SF3B1, SFSWAP, SHQ1, SIN3A, SIX1, SKIL, SKOR1, SLFN13, SLU7, SMAD1, SMAD2, SMAD3, SMAD7, SMAD9, SMARCA4, SMARCD3, SMN1, SMNDC1, SMO, SMURF2, SNF8, SNIP1, SNRNP200, SNRNP25, SNRNP35, SNRNP40, SNRPA1, SNRPB2, SNRPC, SNRPD1, SNRPD3, SNRPE, SNRPF, SNRPN, SNU13, SOX1, SOX4, SPI1, SREK1, SRPK1, SRRM1, SRSF1, SRSF10, SRSF12, SRSF2, SSBP3, STAT1, STAT5A, STAT6, STRAP, SURF6, TAF12, TAF4B, TAF5, TAF9, TARBP1, TARS1, TBX1, TBX2, TCF4, TCF7, TCF7L2, TCOF1, TDRD5, TEAD1, TENT4B, TFB1M, TFB2M, TFIP11, TGFBR2, TGS1, THG1L, THRB, THUMPD1, THUMPD2, TIE1, TMA16, TPRKB, TRA2A, TRDMT1, TRIM71, TRIT1, TRMO, TRMT1, TRMT10B, TRMT10C, TRMT11, TRMT112, TRMT13, TRMT2A, TRMT44, TRMT6, TRMU, TRNT1, TRUB2, TSEN15, TSEN2, TSLIG1, TSLIG2, TSLIG3A, TSR1, TTF2, TWIST1, TXNL4A, TXNL4B, TYW1, TYW1B, TYW2, TYW3, TYW5, U2AF1L4, URB2, USP36, UTP11, UTP14A, UTP15, UTP18, UTP20, UTP23, UTP25, UTP4, UTP6, VANGL2, VCX, WAC, WARS1, WARS2, WBP11, WBP4, WDR12, WDR3, WDR36, WDR43, WDR46, WDR74, WDR75, WDR77, XRCC5, XRN2, YARS1, YARS2, YBX1, YRDC, YTHDC1, YTHDF2, YY2, ZBTB16, ZCCHC7, ZCCHC8, ZFHX3, ZFP42, ZIC1, ZMAT2, ZNF622, ZNF830, ZNHIT6
